Paper: PMC5362480
Source: Rummagene, which extracts columns of genes from supplementary tables. Genes are given as human symbols even where the study used another organism, and not in the table's order.

Column: oncotarget-08-15213.nxml--Name
Caption: 6 differentially expressed chemokines were identified, including four down-regulated and two up-regulated chemokines (Table **1**)  The differentially expressed mRNAs of chemokines between the two groupsCX3CL1CCL3CCL14CXCL12CCL15CCL23
Genes (6): CCL14, CCL15, CCL23, CCL3, CX3CL1, CXCL12
